Paper: PMC13540164
Gene lists read by software from the paper's tables and supplementary files (Rummagene). Names were converted to human gene symbols, whatever the organism studied; row order is not kept.

Column: KVIR_A_2707829_SM8310.docx-0-Gene_target
Genes (6): CCR2 CCL15 ACTB CXCL9 STAT4 IL6
